Paper: PMC11720509
Source: Rummagene, which extracts columns of genes from supplementary tables. Genes are given as human symbols even where the study used another organism, and not in the table's order.

Column: 12885_2025_13454_MOESM1_ESM.xlsx-Table_S3-Table_S3_Dysregulated_Proteins_in_NECC
Genes (208): A2ML1, ACTA2, ACTG1, ADH1B, ADIRF, AKR1B10, AKR7A3, ALCAM, AOC3, APCS, ASRGL1, ATP2B4, BAG2, CA3, CACYBP, CALML5, CAP2, CAVIN1, CAVIN2, CAVIN3, CDH13, CDK1, CDKN2A, CEACAM6, CENPA, CEP85, CKMT1A, CLDN3, CNN1, COL14A1, COL15A1, COL21A1, COL28A1, COL4A1, COL4A2, COL4A5, COL4A6, CRABP2, CRYAB, CSRP1, CXCL12, DCN, DDC, DES, DPT, DRC4, EHD2, ELAVL3, EMILIN1, EPCAM, F11R, FABP3, FABP4, FBN1, FEN1, FGF2, FHL1, FLNA, FLNC, FMOD, GGH, GINS2, H1-2, H1-5, H4C1, HAS1, HAT1, HMGB3, HNRNPA2B1, HPGD, HSP90AA1, HSPA2, HSPB6, HSPB7, HSPB8, HSPG2, HSPH1, IGFBP2, ILK, ITGA5, KANK2, KIF2C, KPNA2, KRT14, KRT16, KRT18, KRT19, KRT2, KRT5, KRT6A, KRT6B, KRT6C, KRT76, KRT8, LAMA5, LAMB2, LAMC1, LDHA, LMNB1, LMOD1, LPP, LYPD3, MAD2L1, MAL2, MAOA, MAOB, MARCKS, MARCKSL1, MCM2, MCM3, MCM4, MCM5, MCM6, MCM7, MFAP4, MFAP5, MKI67, MMP23B, MTFP1, MTHFD2, MUSTN1, MYH11, MYL3, MYL9, MYLK, MYLK3, MYO1C, NID1, NT5E, NUSAP1, OGDHL, OGN, OLFML1, OLFML3, PAFAH1B3, PALLD, PARP1, PARVA, PCNA, PCP4, PDLIM3, PDLIM4, PDLIM7, PGM5, PLIN4, PRPS2, PRR36, PTGDS, PTGIS, PTMA, RBPMS, RCC2, RPS9, RRAS, RRM2, RSU1, S100A10, S100A4, S100A7, SBSN, SCG3, SCGN, SERPINB12, SHMT2, SLC25A5, SLMAP, SMTN, SNCG, SNTB2, SOD3, SOX2, SRSF3, SRSF4, SRSF6, STMN1, STMN2, SUB1, SYNM, SYNPO2, TAGLN, TAPBP, TES, TGFB1I1, TINAGL1, TLN1, TMEM97, TMOD1, TMPO, TOP1, TOP2A, TPD52, TPM2, TPM4, TPSB2, TRIM29, TRIP13, TSGA10, TUBB2B, UBE2C, UBE2S, USP42, VCL, VIL1, VRK1, VWF, ZNF324, ZNF34, ZYX

Column: 12885_2025_13454_MOESM1_ESM.xlsx-Table_S4-Table_S4_Literature_reported_DEPs_for_SCC_and_ADC
Genes (351): ABHD10, ACADM, ACTBL2, ACTR2, AHNAK, AK1, AKR7A2, ALDH2, ALDOA, ANKLE2, ANXA1, ANXA11, ANXA3, APRT, ARAP1, ARF3, ARHGDIB, ARHGEF33, ARPC5L, ASCC2, ATIC, ATP5F1A, ATP5F1D, ATP5PO, ATP6V1E1, AZU1, BASP1, C11orf86, C1orf115, C4BPA, CA1, CA2, CALD1, CALM1, CALML3, CALU, CANX, CAP1, CAPG, CAPZA2, CARHSP1, CASP14, CAST, CBX3, CC2D2A, CCT6A, CCT7, CDC42BPA, CDYL, CEACAM6, CKAP4, CKB, CLU, CNPY2, COTL1, CPXM2, CSTA, CTNND1, CTSD, CTTN, CYCS, DCTN2, DDX39B, DDX3X, DEFA1, DEK, DHX15, DNAH11, DNAJB11, DNM2, DNPH1, DSP, DUT, EEF1D, EEF2, EFHD2, EIF2S1, EIF3G, EIF4A1, EIF4G1, EIF4H, EIF5AL1, ELANE, EPX, ERH, FABP5, FARSB, FGA, FGB, FIP1L1, FKBP1A, FLNB, FLRT2, FMNL3, FTL, GAPDH, GBP5, GGCT, GP6, GPNMB, GPX1, GSTP1, H1-0, H1-2, H1-4, H1-5, H2AC11, H2AC18, H2AX, H2AZ2, H3C1, H4C1, HADHA, HADHB, HBB, HBD, HBG1, HDGF, HEBP2, HLA-A, HNRNPA1, HNRNPA3, HNRNPAB, HNRNPC, HNRNPDL, HNRNPH1, HNRNPK, HNRNPR, HP, HSD17B10, HSP90AA1, HSP90AB1, HSPA1A, HSPA5, HSPA8, HSPB1, HSPD1, HSPE1, IDH2, ILF2, INTS6L, IQGAP1, ITIH2, IVL, KHSRP, KMT2D, KNG1, KRT1, KRT10, KRT14, KRT15, KRT16, KRT17, KRT18, KRT19, KRT2, KRT5, KRT6A, KRT6C, KRT8, KRT9, KTN1, LASP1, LCP1, LDHA, LGALS3, LMNB2, LONRF2, LRPAP1, LSP1, LYZ, MACIR, MACROH2A1, MAP10, MAPRE1, MARCKS, MATR3, MDH2, MIF, MPO, MSN, MYH10, MYL12A, MYL12B, MYL6, MYO15A, NACA, NAV1, NDUFA13, NDUFS4, NEB, NME1, NONO, NSUN2, NUCLEOLIN, NYAP1, OBSCN, OLA1, ORM1, ORM2, OSTF1, PABPC1L2A, PALM2AKAP2, PARK7, PAWR, PCBP1, PDIA6, PEA15, PER2, PFDN2, PFDN4, PFN1, PGAM2, PGAP3, PGK1, PHB2, PKD1, PLIN3, PNP, POLD2, PPA1, PPL, PPP1R7, PREX2, PRKCSH, PRTN3, PSAP, PSMB1, PSMB2, PSMB3, PSMB4, PSMC6, PSMD2, PSMD9, PSME1, PTBP1, RAD23B, RALY, RANBP1, RBBP4, RBM39, RBMX, RBMXL2, RBP1, RCN3, RDH10, RDX, RPH3A, RPL12, RPL13, RPL14, RPL17, RPL5, RPL6, RPL7, RPL7A, RPL8, RPLP1, RPS10, RPS12, RPS13, RPS15, RPS15A, RPS19, RPS23, RPS25, RPS26, RPS27A, RPS28, RPS5, RPS6, RPS7, RPS8, RPS9, RRBP1, RSU1, RUFY3, RUVBL1, S100A11, S100A14, S100A16, S100A6, S100A7, S100A9, SCP2, SERPINA3, SERPINB4, SERPING1, SERPINH1, SET, SF1, SFN, SFRP1, SH3BGRL3, SND1, SOD1, SQSTM1, SRP14, SRSF3, SRSF5, SRSF9, SSB, STIP1, STMN1, STOML2, SUB1, SYNE1, TAGLN2, TBCA, TCERG1L, TCP1, THAP8, TKT, TLL1, TMED2, TNC, TPD52L2, TPI1, TPM1, TPM2, TPM3, TPM4, TRIM29, TRIP12, TTN, TUBA1A, TUBA1B, TUBA1C, TUBA4A, TUBB2B, TXN, TXNDC5, TYMP, UBE2L3, UBR1, USP37, VASP, VDAC1, VDAC3, VPS4A, VTN, WARS1, YBX2, YBX3, YWHAB, YWHAE, YWHAG, YWHAH, YWHAQ, YWHAZ, ZNF207

Column: 12885_2025_13454_MOESM1_ESM.xlsx-Table_S4-Unnamed_2
Genes (204): A2M, ACTN1, AKR1B10, ALDOA, ALOX12, ANXA1, ANXA11, ANXA3, ANXA4, ANXA5, ANXA8, APOA1, ARF1, ATP1A1, ATP5F1A, ATP5PO, AZGP1, BRCA1, C3, CALML3, CALR, CANX, CAP1, CAPG, CCT2, CCT4, CLIC1, CLIC3, CLTC, CRABP2, CRB1, CS, CSTA, CSTB, CTSG, DDOST, DDX1, DDX17, DDX27, DDX31, DEFA3, DSC2, DSG1, DSG3, DSP, EEF2, EIF4A1, ELANE, EPPK1, ERO1A, EVPL, EZR, FABP2, FASN, FBLN1, FGA, FGB, FGG, FLNA, FLNB, FN1, GLUL, GSN, H1-2, H1-5, H2AC7, H2AZ1, H2BC14, H3-3A, HADHA, HBA1, HBB, HBD, HNRNPA1, HNRNPA2B1, HNRNPA3, HNRNPC, HNRNPD, HNRNPF, HNRNPH1, HNRNPK, HNRNPL, HNRNPM, HNRNPR, HNRNPU, HOOK1, HP, HSD17B4, HSP90AA1, HSP90AB1, HSP90B1, HSPA1A, HSPA5, HSPA9, HSPD1, IDH1, IDH2, IL1RN, IQGAP1, IVL, JUP, KHK, KRT13, KRT15, KRT18, KRT3, KRT31, KRT4, KRT6A, KRT6B, KRT7, KRT8, KRT82, KRT85, LCP1, LGALS7, LMNA, LMNB1, LRP1, LYZ, MACROH2A1, MDH2, MPO, MSN, MUC5B, MYH9, MYL12A, NAMPT, NEB, NPEPPS, NPM1, NUCLEOLIN, NUMA1, ORM1, PDIA3, PDIA4, PDIA6, PGAM1, PGD, PHB1, PIGR, PKLR, PKP1, PKP3, PLEC, PPIA, PPIB, PPL, PRDX1, PRDX3, PRKDC, PRTN3, PTBP1, RAB11B, RAB2A, RAN, RNH1, RPL4, RPL7, RPLP0, RPN1, RPS3, RPS4X, RPS5, RPS8, RPSA, RYR3, S100A11, S100A14, SCEL, SERPINA1, SERPINB1, SERPINB12, SERPINB13, SERPINB3, SERPINB4, SERPINB5, SET, SFPQ, SLC25A5, SLPI, SOD2, SPINK5, SPRR3, STOM, TAGLN2, TCP1, TF, TGM1, TGM3, TKT, TLN1, TMPRSS11D, TUFM, TYMP, UBA7, VCL, VDAC1, VDAC2, VIM, VTN, WDR1, XRCC6, YWHAQ

Column: 12885_2025_13454_MOESM1_ESM.xlsx-Table_S4-Unnamed_3
Genes (60): ABI3BP, ADH1C, ADH7, AGR2, AKR1B10, AKR1C2, ALDH3A1, APOA2, APOH, ASPN, ATP2A2, BGN, CAMP, CAPS, CAVIN1, CES1, CNN1, COL1A1, COL1A2, CP, CPA3, CRNN, DCN, DEFA1, DEK, DIAPH1, DPT, DTX3L, EPX, FABP3, FMOD, G6PD, GBP1, GCLM, H1-5, KNG1, KRT1, KRT17, LGALS1, MCM6, MPO, NAMPT, OAS3, OGN, ORM2, PGD, PRELP, PRG3, PTGDS, S100A2, SERPINA1, SERPINB5, SLC2A1, SLPI, SOD3, STAT1, TAGLN, TAPBP, TPM1, WARS1

Column: 12885_2025_13454_MOESM1_ESM.xlsx-Table_S4-Unnamed_4
Genes (30): ACTR3, AKR1C4, AKR7A2, ANXA1, ANXA2, ANXA5, APOA1, ENO1, GDI2, GSTP1, HSPB1, KRT1, KRT16, KRT19, KRT20, KRT9, MYL9, PITPNA, RO60, SERPINB3, SERPINB4, SERPINF1, SIRPA, TMED7, TNFRSF13B, TPM1, TPM2, TPM3, VIM, YWHAE

Column: 12885_2025_13454_MOESM1_ESM.xlsx-Table_S4-Unnamed_5
Genes (30): ACOT9, ADPGK, CEACAM5, CTPS1, DNAJC13, DTX3L, EYA3, GALNT2, HLA-DRB1, ICAM1, KPNA2, LSM2, MCM4, MPO, NUP210, P3H1, PARP9, PCNP, POLD1, PTK7, PTRH2, RFC2, RHOT2, RIC8A, RNF20, S100P, SAMD9, SMCHD1, SPECC1, ZNF326

Column: 12885_2025_13454_MOESM1_ESM.xlsx-Table_S5-Table_S5_DEGs_from_TCGA-retrieved_CSCC_and_ECA_samples
Genes (1613): A2M, A2ML1, ABCA12, ABCA6, ABCA7, ABCA8, ABCA9, ABCB1, ABCC11, ABCC9, ABCG2, ABHD17C, ABHD3, ABRA, ABTB3, ACACB, ACKR1, ACKR5, ACOX2, ACR, ACSM1, ACTA2, ACTG2, ACVRL1, ADAM33, ADAMDEC1, ADAMTS1, ADAMTS4, ADAMTS5, ADAMTS8, ADCY4, ADTRP, AFF3, AGMAT, AIM2, AKAP6, AKR1B10, AKR1B15, AKT3, ALDH3B2, ALOX12B, ALOXE3, AMH, AMMECR1, AMTN, ANGPT4, ANGPTL1, ANGPTL2, ANGPTL7, ANK2, ANKEF1, ANKRD18A, ANKRD18B, ANKRD22, ANKRD34B, ANKRD9, ANLN, ANO8, ANO9, ANTXR2, ANXA6, ANXA8, ANXA8L1, AOC3, AP1M2, AP1S2, AP1S3, APBB1, APOBEC3B, APOC1, APOC2, APOLD1, AQP1, AQP3, AQP8, ARHGAP11A, ARHGAP11B, ARHGAP31, ARHGAP4, ARHGAP40, ARHGAP6, ARHGAP8, ARHGEF15, ARHGEF16, ARHGEF19, ARHGEF25, ARHGEF39, ARHGEF5, ARID5A, ARID5B, ARMC9, ARMCX1, ASF1B, ASPA, ASPM, ASPN, ATAD2, ATAD5, ATOH8, ATP12A, ATP13A5, ATP1B2, ATP2A1, ATP2B4, ATP6V0D2, ATP6V1G2, ATP8B2, AUNIP, AURKA, AURKB, AVPR1A, B3GNT4, B3GNT5, B4GALNT2, B4GAT1, BAG2, BAIAP2L1, BAK1, BARX2, BBOX1, BCL11A, BCL11B, BCL2L2-PABPN1, BCL6B, BDH1, BEST1, BIRC5, BLM, BLNK, BMAL2, BMP8B, BMX, BNC1, BNC2, BNIPL, BORA, BPI, BRCA1, BRCA2, BRI3BP, BRIP1, BUB1, BUB1B, C10orf67, C11orf96, C12orf56, C1QTNF7, C1QTNF9, C1orf116, C1orf53, C1orf74, C20orf203, C21orf58, C2CD4D, C3orf18, C3orf52, C5orf34, C5orf46, C6orf132, C7, CA11, CA2, CA9, CAB39L, CABP1, CACNA1C, CACNA1H, CACNB2, CALCRL, CALD1, CALHM2, CALML3, CALML5, CAMK1, CAMK2N2, CAMSAP3, CAPNS2, CARD14, CASP14, CASQ2, CBLC, CBX2, CBX7, CC2D2B, CCDC15, CCDC150, CCDC177, CCDC18, CCDC181, CCDC69, CCDC80, CCDC85A, CCDC89, CCL14, CCL16, CCL18, CCM2L, CCNA2, CCNB1, CCNB2, CCNE1, CCNE2, CCNF, CCNI2, CCR8, CD101, CD1A, CD300LG, CD302, CD34, CD68, CD81, CD93, CD99L2, CDC20, CDC25A, CDC25C, CDC42BPG, CDC45, CDC6, CDC7, CDCA2, CDCA3, CDCA4, CDCA5, CDCA7, CDCA8, CDCP1, CDH1, CDH5, CDK1, CDKL1, CDKN2A, CDKN2B, CDKN3, CDO1, CDS1, CDT1, CEL, CELSR1, CELSR2, CELSR3, CENPA, CENPE, CENPF, CENPH, CENPI, CENPK, CENPL, CENPM, CENPN, CENPO, CENPU, CENPW, CEP152, CEP55, CEP72, CEP85, CERS3, CFAP144, CFL2, CGN, CHAF1A, CHAF1B, CHEK1, CHMP4C, CHRD, CHRDL1, CHRDL2, CHRNB4, CHTF18, CIMAP1B, CIT, CITED2, CKAP2, CKAP2L, CKMT1A, CKMT1B, CKS1B, CKS2, CLCA2, CLCA4, CLDN14, CLDN4, CLDN5, CLDN7, CLEC14A, CLEC2A, CLEC3B, CLIC4, CLIP3, CLMB, CLSPN, CMA1, CMTM5, CNGB1, CNIH2, CNKSR1, CNN1, CNRIP1, CNTNAP1, COL14A1, COL17A1, COL7A1, COLEC12, COMTD1, CORO2A, COX6B2, COX7A1, COXFA4L3, CPED1, CPNE7, CPQ, CPT1B, CPXM2, CRB3, CREBRF, CREG2, CRHBP, CRISPLD2, CRY2, CSDC2, CSRNP1, CSRP1, CST6, CSTA, CSTB, CTAGE4, CTNNA3, CTSF, CTSK, CTSV, CWH43, CXADR, CXCL10, CXCL11, CXCL12, CXCL9, CYBRD1, CYP27B1, CYP2C18, CYP2J2, CYP2S1, CYP2U1, CYP46A1, CYP4F11, CYP4F3, CYSRT1, CYTL1, CYYR1, DACT3, DAPL1, DARS2, DBNDD1, DCHS1, DCLK2, DCN, DCST1, DDIAS, DDN, DDR1, DDR2, DEF6, DENND1B, DENND1C, DENND2A, DENND2D, DEPDC1, DEPDC1B, DES, DGKA, DGKB, DHCR24, DHDH, DHFR, DHH, DIAPH3, DIXDC1, DLC1, DLEU7, DLG4, DLGAP5, DLL3, DLL4, DLX3, DLX4, DMBX1, DMRTA2, DNA2, DNAH3, DNAJB5, DNAJC18, DNMT1, DNMT3B, DONSON, DORIP1, DPP6, DPT, DQX1, DSC2, DSC3, DSG1, DSG2, DSG3, DSN1, DSP, DTL, DUOX1, DUOXA1, DUSP9, E2F1, E2F2, E2F7, E2F8, EBF1, EBP, ECE2, ECM2, ECSCR, ECT2, EDARADD, EDNRA, EDNRB, EFEMP2, EFNA3, EFNB3, EGFL7, EHF, EID2B, EIF4EBP1, ELF3, ELF5, ELMO3, EMCN, EME1, EMILIN1, EMX1, EN2, ENPEP, ENPP1, ENPP2, EPB41L4B, EPDR1, EPGN, EPHA1, EPHA10, EPHX3, EPN3, EPS8L2, ERBB3, ERCC6L, ERVFRD-1, ERVMER34-1, ESAM, ESCO2, ESPL1, ESPN, ESRP1, ESRP2, ETV7, EVPL, EVPLL, EXO1, EXOC3L2, EZH2, F10, F11R, F12, F2RL1, FABP3, FABP5, FADS6, FAM110A, FAM110B, FAM110D, FAM111B, FAM117A, FAM162B, FAM180A, FAM180B, FAM222A, FAM86B2, FAM9B, FANCA, FANCB, FANCD2, FANCI, FASN, FAT2, FAXDC2, FBLN5, FBXL16, FBXL22, FBXL7, FBXO32, FBXO41, FBXW10B, FEN1, FERMT1, FERMT2, FEZF1, FGD5, FGF19, FGF7, FGFR3, FGG, FHDC1, FHL1, FHL5, FIBCD1, FILIP1, FILIP1L, FIRRM, FKBP7, FLNA, FLNC, FLT1, FLT4, FMOD, FNBP1, FOXA1, FOXD1, FOXE1, FOXE3, FOXF1, FOXM1, FOXN1, FOXO1, FOXP3, FOXQ1, FRMD5, FRMD7, FSTL4, FXYD1, FXYD3, FXYD6, GAB2, GABRA3, GABRE, GABRQ, GADD45B, GADD45G, GALNT3, GARNL3, GAS1, GAS2L3, GAST, GBP5, GBP6, GBX2, GCSAM, GDAP1L1, GEM, GEN1, GFRA1, GGH, GIMAP1, GIMAP6, GIMAP8, GINS1, GINS2, GINS3, GINS4, GJA4, GJB2, GJB3, GJB4, GJB5, GJB6, GLIPR1L2, GLT8D2, GMNN, GNA14, GNA15, GNG11, GNG7, GNGT1, GPIHBP1, GPM6A, GPR135, GPR146, GPR15LG, GPR161, GPR19, GPR22, GPR4, GPR85, GPR87, GPRASP1, GPRASP2, GPRIN1, GPRIN2, GPSM2, GPT2, GRB7, GRHL1, GRHL2, GRHL3, GRID1, GRIK5, GRIN1, GRIN2D, GSDMB, GSDMC, GSN, GSTM5, GTSE1, GUCY1A2, GYPC, GZMB, HABP4, HAND2, HAPLN1, HAS3, HCAR2, HCAR3, HELLS, HENMT1, HES2, HEYL, HFM1, HGF, HIC1, HIGD1B, HIPK4, HJURP, HK2, HLA-DQA2, HLA-DQB2, HMGA1, HMGB3, HMMR, HMSD, HMX2, HOOK1, HORMAD1, HOXA1, HOXA11, HOXB13, HOXC13, HOXD3, HPDL, HPSE2, HR, HRC, HSD17B14, HSD17B6, HSPA12B, HSPA4L, HSPB2, HSPB6, HSPB7, HTR2B, ICAM2, IDH2, IFFO1, IFNE, IFNG, IFNLR1, IGF2BP1, IGF2BP3, IGFBP4, IGFL1, IGLON5, IGSF3, IGSF9, IKBKE, IKZF2, IL12RB2, IL17B, IL17D, IL17RD, IL1RN, IL20RB, IL22RA1, IL23A, IL32, IL36A, IL36R, IL36RN, IL40, ILK, INA, INCENP, INMT, INPP5A, INTS7, IQGAP3, IRF5, IRF6, IRX2, IRX4, IRX5, ISG15, ISL2, ITGA11, ITGA2, ITGA7, ITGA8, ITGA9, ITGB1BP2, ITGB4, ITGB6, ITIH3, ITM2A, ITPKB, ITPR1, ITPR3, IVL, JAM2, JAM3, JAZF1, JPH2, JPH4, JUP, KANK2, KANK3, KCNAB1, KCNAB3, KCNB1, KCNC3, KCNE4, KCNG3, KCNJ8, KCNK13, KCNMA1, KCNMB1, KCNMB2, KCNN2, KCNN3, KCNS1, KCTD1, KCTD12, KCTD16, KDF1, KDR, KIAA1217, KIAA1549L, KIAA1755, KIF11, KIF14, KIF15, KIF18A, KIF18B, KIF20A, KIF20B, KIF22, KIF23, KIF24, KIF2C, KIF4A, KIFC1, KIFC2, KLC3, KLF15, KLF2, KLF5, KLF9, KLHDC1, KLHDC7B, KLHL10, KLHL33, KLHL35, KLHL38, KLHL4, KLRG2, KNSTRN, KNTC1, KPNA2, KPNA7, KREMEN2, KRT13, KRT14, KRT15, KRT16, KRT17, KRT3, KRT31, KRT33A, KRT5, KRT6A, KRT6B, KRT74, KRT75, KRT78, KRT79, KRT80, KRT81, KRT86, KRTAP4-1, KRTCAP3, KRTDAP, LAD1, LAMA4, LAMB3, LAMC2, LAMP3, LASP1NB, LBX2, LCN10, LCN6, LCTL, LDB2, LDB3, LDHC, LDLRAD2, LEPR, LGALS7, LGALS7B, LGALS9B, LGI4, LHX2, LHX5, LIFR, LIG1, LIMS2, LIPG, LIPM, LIX1L, LLGL2, LMCD1, LMNB1, LMNB2, LMNTD2, LMOD1, LMTK3, LONRF2, LPAR2, LPAR3, LPAR5, LPP, LRCH2, LRP8, LRRC2, LRRC32, LRRC4B, LRRC70, LRRC8B, LRRC8E, LRRN4CL, LSR, LTA, LTB4R, LTB4R2, LTBP3, LTBP4, LY6D, LY6G6C, LY6K, LYPD3, LYPD5, LYRM9, LYVE1, MAB21L3, MAD2L1, MAGEA1, MAGEC2, MAGEL2, MAGI2, MAL2, MAMDC2, MANEAL, MAOB, MAP1A, MAP3K9, MAP6, MAP7, MAPK13, MARVELD2, MARVELD3, MAS1, MASP1, MATN2, MCIDAS, MCM10, MCM2, MCM4, MCM5, MCM7, MCM8, MEF2C, MEIS2, MEIS3, MELK, MEOX1, MEOX2, MESP2, MFAP4, MFGE8, MFSD2A, MGARP, MGME1, MGP, MICALL2, MITF, MKI67, MKRN2OS, MMP1, MMP12, MMP3, MMP9, MMRN1, MMRN2, MMS22L, MND1, MNX1, MOCOS, MREG, MRGPRF, MROH6, MSMB, MSRB3, MST1R, MT1G, MT1H, MTBP, MTFR2, MUC15, MUC21, MUSTN1, MXD3, MXRA7, MXRA8, MYB, MYBL2, MYCL, MYCT1, MYH11, MYH14, MYL3, MYL9, MYLK, MYO10, MYO19, MYO5B, MYOC, MYOCD, MYZAP, NAALAD2, NAALADL1, NACAD, NACC2, NAP1L2, NAP1L3, NBEAL2, NCAM1, NCAPD2, NCAPD3, NCAPG, NCAPG2, NCAPH, NCCRP1, NDC80, NDN, NECAB1, NEGR1, NEIL3, NEK2, NETO2, NEXN, NFATC4, NFE2L3, NGB, NHERF1, NHSL1, NHSL3, NIPAL1, NIPSNAP3B, NKAPL, NKPD1, NKX1-2, NKX2-8, NLGN3, NLRP7, NMU, NOD2, NOS3, NOSTRIN, NOTCH4, NOVA1, NOVA2, NPAS4, NPBWR1, NPL, NPR2, NR2F2, NR4A3, NRIP2, NRXN2, NT5DC4, NTF4, NUAK2, NUDT10, NUF2, NUP210, NUP62CL, NUSAP1, NXPH3, NXPH4, OAS1, OAS2, OAS3, OASL, OCLN, OGN, OIP5, OLFML1, OLFML3, OMD, ONECUT2, OPCML, OPLAH, OR2B6, ORC1, ORC6, OSBPL3, OSR2, OTX1, OVOL1, OVOL2, P2RY2, PABPC1L, PABPC5, PADI1, PADI3, PAFAH1B3, PAK6, PALLD, PAM, PAQR4, PARPBP, PARVA, PAX5, PAX7, PAX9, PBK, PCDHB15, PCDHB7, PCDHGA2, PCDHGB6, PCNA, PCOLCE, PCP2, PCSK7, PCSK9, PDE1A, PDE1B, PDE2A, PDE7B, PDGFRA, PDLIM3, PDLIM7, PDX1, PDZRN3, PECAM1, PEG3, PERM1, PERP, PFKFB1, PGD, PGLYRP3, PGLYRP4, PGM5, PHLDA2, PI15, PI16, PI3, PIANP, PIF1, PITX1, PITX2, PKD2, PKD2L1, PKIG, PKMYT1, PKP1, PKP3, PLA2G2F, PLA2G3, PLA2G4D, PLA2G4E, PLA2G4F, PLA2G7, PLAC1, PLAC9, PLAU, PLCH2, PLCL1, PLEK2, PLEKHG4, PLEKHG6, PLEKHH1, PLEKHN1, PLIN4, PLK1, PLK4, PLN, PLVAP, PMAIP1, PMP22, PNPLA3, POC1A, PODN, PODXL2, POF1B, POLD1, POLE, POLE2, POLQ, POPDC2, POU2F3, POU4F1, POU6F1, PPM1K, PPP1R12B, PPP1R13L, PPP1R14A, PPP1R14B, PPP1R14C, PRAC1, PRC1, PRELP, PRICKLE2, PRKCZ, PRKG1, PRKX, PRND, PROM2, PRR11, PRR16, PRR19, PRRG4, PRRT2, PRSS16, PRSS3, PRSS56, PRUNE2, PRX, PSAT1, PSD, PSD4, PSORS1C2, PSRC1, PTCH2, PTGER2, PTGER3, PTGFR, PTGIS, PTH1R, PTPN3, PTPN6, PTPRB, PTPRF, PTPRZ1, PTTG1, PURG, PYGM, RAB11FIP1, RAB11FIP2, RAB11FIP4, RAB19, RAB23, RAB25, RAB26, RAB27B, RAB3C, RAB3IL1, RAC3, RACGAP1, RAD51, RAD51AP1, RAD54B, RAD54L, RAET1L, RAI2, RAMP1, RAMP2, RAMP3, RANGAP1, RAP2B, RAPGEF4, RAPGEFL1, RASA4, RASA4B, RASEF, RASGRP2, RASL12, RASSF10, RASSF8, RBBP8NL, RBFOX3, RBL1, RBM24, RBM47, RBPMS, RBPMS2, RCC1, RCC2, RCVRN, RDM1, RECK, RECQL4, REEP4, RELL2, RELT, REM1, RERG, REV3L, RFC4, RFTN2, RGS20, RGS22, RHBDF2, RHBDL2, RHBG, RHCG, RHOJ, RHOV, RIBC2, RIPK4, RIPPLY3, RMI1, RMI2, RNASE7, RNASEH2A, RNF122, RNF144A, RNF225, RNF43, ROBO4, ROS1, RPP25, RPS6KA1, RPTN, RRM2, RSPH9, RSPO1, RSPO3, RTBDN, RTKN2, RUFY4, RUMY1, RUMY2, RUMY3, RUMY4, RUNDC3B, RUNX1, RUNX1T1, RUSC2, RYR1, S100A11, S100A14, S100A16, S100A2, S100A7, S100A7A, S100A8, S100A9, S1PR1, S1PR2, S1PR5, SACK1A, SACK1B, SACK1C, SACK1D, SACK1F, SACK1G, SACK1H, SAG, SALL4, SAMD10, SANBR, SAPCD2, SASS6, SBSN, SCARA3, SCARA5, SCARF1, SCD, SCN7A, SCRG1, SDC1, SEL1L2, SELP, SEMA3F, SEMA3G, SEMA4A, SEMA4B, SERINC2, SERP2, SERPINB13, SERPINB2, SERPINB3, SERPINB4, SERPINB5, SERPINF1, SFN, SGCA, SH2D3A, SH2D3C, SH3BGRL, SH3BP1, SH3RF2, SHANK3, SHCBP1, SIPA1L3, SIX2, SKA1, SKA3, SKP2, SLC12A8, SLC22A17, SLC25A10, SLC26A9, SLC27A2, SLC28A3, SLC29A2, SLC2A1, SLC2A4, SLC34A1, SLC35F1, SLC37A2, SLC39A2, SLC45A1, SLC52A1, SLC5A4, SLC7A5, SLC8A1, SLFN13, SLIT3, SLURP1, SMC1B, SMC2, SMC4, SMCO2, SMIM10, SMIM45, SMOC2, SMPDL3B, SMTN, SNED1, SNX21, SOCS2, SOD3, SORBS1, SOWAHB, SOX2, SOX21, SOX30, SOX9, SP8, SP9, SPAG17, SPAG5, SPARCL1, SPC24, SPC25, SPINK5, SPINK7, SPINT1, SPINT2, SPRR1A, SPRR1B, SPRR2A, SPRR2D, SPRR2E, SPRR2G, SPRR3, SPRR4, SPTBN2, SPTSSB, SQLE, SRD5A1, SREBF1, SRL, SRMS, SRPX, SSC5D, SSPN, ST14, ST6GALNAC2, ST6GALNAC3, STAB2, STAP2, STARD13, STARD8, STARD9, STAT1, STAT5B, STIL, STON1, STON2, STRC, STRIP2, STXBP2, STYK1, SULT2B1, SUSD4, SVEP1, SVIL, SYCE2, SYCP2, SYK, SYNC, SYNE1, SYNE3, SYNGR3, SYNGR4, SYNM, SYNPO2, SYPL2, SYT11, SYT12, SYT8, SYT9, SYTL1, SYTL4, TACC1, TACC3, TACR1, TACR2, TACSTD2, TAGLN, TAL1, TBC1D1, TBC1D2, TBL1X, TBXA2R, TCEAL1, TCEAL2, TCEAL3, TCEAL4, TCEAL6, TCEAL7, TCF19, TCF21, TCF23, TCF7, TCHH, TDO2, TDRD5, TECTA, TEK, TERT, TET3, TFAP2A, TFR2, TGFA, TGFB1I1, TGFBR2, TGFBR3, TGM1, TGM5, THEM5, THRA, THSD7A, TICRR, TIE1, TIMELESS, TIMP2, TINCR, TIPE3, TK1, TLCD1, TLX2, TLX3, TM4SF18, TM4SF19, TMEM132A, TMEM154, TMEM171, TMEM184A, TMEM200A, TMEM200B, TMEM204, TMEM238, TMEM240, TMEM40, TMEM47, TMEM52B, TMEM79, TMEM88, TMEM8B, TMPRSS11A, TMPRSS11B, TMPRSS11E, TMPRSS11F, TMPRSS13, TNFRSF25, TNFSF12, TNNT1, TNNT2, TNS1, TNS2, TNS4, TNXB, TONSL, TOP2A, TOPBP1, TP53AIP1, TP63, TP73, TPM1, TPM2, TPX2, TRAIP, TREM2, TRIM29, TRIM59, TRIM63, TRIM7, TRIP13, TROAP, TRPC4, TRPV3, TRPV4, TSACC, TSC22D1, TSPAN10, TSPAN2, TSPYL2, TSTD1, TTC22, TTC28, TTC6, TTF2, TTK, TUBA1A, TUBA1C, TUBA4A, TUFT1, TXLNB, TXNDC17, TYMP, TYMS, UBE2C, UBE2S, UBE2T, UGT1A10, UGT1A6, UGT1A7, UHRF1, ULBP1, ULBP2, ULBP3, UPK2, USHBP1, USP18, USP43, UTS2B, VAMP2, VAMP8, VAV3, VAX1, VDR, VIM, VIP, VSNL1, VSTM4, VWF, WDHD1, WDR62, WDR76, WFDC1, WFDC5, WFS1, WNT3A, WNT7B, WT1, WWC1, XRCC2, YBX2, YPEL4, ZBTB16, ZBTB47, ZC3H12B, ZCCHC12, ZCCHC24, ZDHHC14, ZDHHC23, ZEB1, ZEB2, ZFP2, ZFPM2, ZFR2, ZFTA, ZGRF1, ZIC2, ZIC5, ZNF208, ZNF25, ZNF296, ZNF367, ZNF385A, ZNF385D, ZNF423, ZNF483, ZNF488, ZNF516, ZNF521, ZNF626, ZNF660, ZNF670, ZNF677, ZNF695, ZNF750, ZNF835, ZNF843, ZSCAN18, ZWILCH, ZWINT, ZYG11A, ZYX
